Paper: PMC13610652
Gene lists read by software from the paper's tables and supplementary files (Rummagene). Names were converted to human gene symbols, whatever the organism studied; row order is not kept.

Column: v1.xml-Table_4-Name
Genes (6): GAPDH GSDMD IL18 IL6 MPO NLRP3
